Gene lists read by software from the paper's tables and supplementary files (Rummagene). Names were converted to human gene symbols, whatever the organism studied; row order is not kept.

Genes (122): ABHD10 ACTA2 ACTB ACTG1 ACTG2 ACTR1A ACTR2 ADH5 AHCY AHSA1 ALPL ALPP ANXA2 APOD ATP5F1B BPTF BZW2 C1QBP CANX CCT2 CCT8 CDC6 CKB CLIC1 CS DAB2 DCD DSG1 DSP EEF1A2 EEF1G EEF2 EIF3E EMD ENO1 EPPK1 ERLIN2 G3BP2 GAPDH GAPDHS GDI2 GOLGA4 H1-2 H2AZ2 H4C16 HLA-B HNRNPA2B1 HNRNPC HNRNPK HRNR HSP90AA1 HSP90AB1 HSPA1A HSPA9 HSPD1 IDI2 IMMT JUP KPNA1 KPNB1 LGALS7 LRRC15 MAGEA1 NAPA NELFCD NT5DC1 NUDC PACSIN2 PAWR PGAM1 PGAM5 PHGDH PKLR PKM PLG PLOD3 PLS3 PMPCB PPP1R1A PPP2R1A PRDX2 PSAT1 PSMB5 PSMC2 PSMC4 PSMC5 PSMD8 PUF60 PYGB RAB12 RAB15 RAB1A RAB33B RAB35 RAB37 RAB43 S100A7 SERPINB1 SERPINB6 SFN SRM SRSF7 SSB STOML2 TAGLN2 TFRC TRAP1 TSFM TSG101 TUBA1C TUBA8 TUFM UBC VAPA VAPB VCP VDAC1 VDAC3 VIM WARS1 XRCC5 YARS1
Column: 1471-2164-11-565-S2.xls-up_spots-Gene_symbol
Caption: peptides produced by in-gel digestion, using the MASCOT search engine [47]. As a result, 1**2**  Additional file 2XLS file containing the collated data from the 2D-DiGE multi-gel study, peptide sequence data and protein IDs produced by mass spectrometry, computational prediction of NMD activating features and QPCR based validation of changes in mRNA expression  Click here for file

Genes (20): ATP5F1A BASP1 CAP1 CCT8 DCTN2 DDX39A DES HNRNPC HNRNPK HSP90B1 HSPA5 HSPD1 PDIA4 PDIA6 PSMC3 SFN TTBK2 TUBA8 TXNDC5 VIM
Column: 1471-2164-11-565-S2.xls-down_spots-Gene_symbol

Genes (128): ABHD10 ACTA2 ACTG1 ACTG2 ACTR2 ADH5 ALPL ALPP ANXA2 APOD ATP5F1A ATP5F1B BASP1 BPTF BZW2 C1QBP CANX CCDC144A CCT2 CCT8 CDC6 CKB CLIC1 CS DAB2 DCD DCTN2 DDX39A DSP EEF1A2 EEF1G EEF2 EIF3E EMD ENO1 EPPK1 FOS G3BP2 GAPDH GAPDHS GDI2 GOLGA4 H1-2 H2AZ2 H4C16 HLA-B HNRNPA2B1 HNRNPC HNRNPK HPRT1 HRNR HSP90AA1 HSP90AB1 HSP90B1 HSPA1A HSPA5 HSPA9 HSPD1 IDI2 IMMT JUP KPNA1 KPNB1 LGALS7 LRRC15 MAGEA1 NAPA NELFCD NT5DC1 NUDC PACSIN2 PAWR PDIA4 PDIA6 PGAM1 PGAM5 PHGDH PKLR PLG PLOD3 PLS3 PMPCB PPP2R1A PRDX2 PSAT1 PSMC2 PSMC3 PSMC4 PSMC5 PSMD8 PUF60 PYGB RAB12 RAB15 RAB1A RAB33B RAB35 RAB37 RAB43 S100A7 SERPINB1 SERPINB6 SFN SMG1 SRM SRSF2 SRSF7 SSB STOML2 TAGLN2 TFRC TRAP1 TSFM TSG101 TUBA1A TUBA1C TUBA8 TUFM UBC VAPA VAPB VCP VDAC1 VDAC3 VIM WARS1 XRCC5 YARS1
Column: 1471-2164-11-565-S4.xls-QPCR-Gene
Caption: annealing temperature of 59°C. AS-NMD events within the TH1L gene were examined using primers: Hs.5171**4**  Additional file 4List of all the QPCR primer used in this study, including sequence and design source  Click here for file

Paper: PMC3091714
